Paper: PMC12875989
Gene lists read by software from the paper's tables and supplementary files (Rummagene). Names were converted to human gene symbols, whatever the organism studied; row order is not kept.

Column: Table1.xlsx-ST2_sum_stats-Unnamed_12
Genes (34): CAMK1G, CD101, CMTM8, COL22A1, COL6A1, GNGT1, GPATCH1, HLA-A, HLA-B, HLA-DQA2, HLA-F, IQGAP1, KLF12, KYNU, LRP1B, MGLL, MMUT, MRPS2, NOAZFP, NXNL2, OCIAD2, OPCML, PI4KA, POPDC2, PRDM14, PTPN14, RGS5, SLC19A1, SOX9, TAF1C, TNFSF12, TRIM26, UTP23, ZNF331
